Paper: PMC11145498
Gene lists read by software from the paper's tables and supplementary files (Rummagene). Names were converted to human gene symbols, whatever the organism studied; row order is not kept.

Column: mmc1.xlsx-S5-28_types_of_immune_cells_analyzed_in_single-sample_GSEA
Genes (23): CD38 TNFRSF17 TCL1A CR2 ARHGAP25 GNG7 CLEC17A MS4A1 BACH2 AKNA FCRL2 MICAL3 PNOC ADAM28 CD27 BLK CD79B CD180 CCL21 HLA-DOB SPIB CD19 CLEC9A

Column: mmc1.xlsx-S5-Unnamed_1
Genes (25): CCR7 PSAT1 KIF11 BRIP1 ESCO2 CCL5 CCNB1 AIM2 NUF2 DUSP2 ITK CCL20 SELL KNTC1 BIRC3 EXOC6 EXO1 RGS1 SAMSN1 CCL4 ETS1 PRC1 IARS1 TRAT1 RTKN2

Column: mmc1.xlsx-S5-Unnamed_2
Genes (26): GZMA C1GALT1C1 NKG7 AHSA1 ADRM1 CD8A GNLY CETN3 LCK CSE1L ZAP70 TIMM13 GZMK CD3E CD37 MPZL1 CCT6B CD3D GEMIN6 CD69 PTRH2 GZMH IL2RB PIK3IP1 GPT2 CD3G

Column: mmc1.xlsx-S5-Unnamed_3
Genes (35): SLA C1QC SPCS3 ABCD1 ACTR3 SLC25A37 CD207 CAPG RAB1A TNFAIP2 BCL2L1 TREM1 CCNA1 TREML1 RHOA HLA-DQA2 C1QB SIGLEC5 UBD NOS2 CCL3L3 TNFRSF6B VNN2 SNURF CEACAM8 TNFSF14 SLAMF9 ATP6V1A ATP5F1B SRA1 TREML4 ATP5MG CLEC4C CD302 XPO6

Column: mmc1.xlsx-S5-Unnamed_4
Genes (37): METTL21A HS2ST1 CSTB CTSD CDHR1 C5orf15 KRT86 CYP27B1 GMPR CSF1 EIF3M CLIC2 ABAT COX7A2L HDGFL2 BCL11B CTPS1 HS3ST1 GATA2 CREB3L4 TOGARAM2 DYNLL1 DCAF12 NAA16 HDC MLST8 CSTA ELMOD3 ENTPD5 CDH3 SMCO4 CSNK2A2 FST HEY1 HOXA1 MYL6B GPR137B

Column: mmc1.xlsx-S5-Unnamed_5
Genes (16): RPL37A DYRK2 HLA-E GRIN1 UPP1 NOTCH3 PSMC4 KIR2DS5 KIR2DS2 CYP27A1 DDX55 IL21R GPRC5C AKR7A3 PORCN KIR2DS1

Column: mmc1.xlsx-S5-Unnamed_6
Genes (27): AHNAK BMI1 ELMO2 LSP1 AQP3 PGGHG ABHD3 GSS SFXN3 STX4 SIRPG TRADD CYLD GLIPR1 KLF5 BZW2 PKM SMAD4 NDUFB9 COL4A1 CD63 IFITM2 VIM XRCC6 FYN ITGB2 ITGB1

Column: mmc1.xlsx-S5-Unnamed_7
Genes (21): NOL11 RARA RNF128 FCER1G SIGLEC1 GLUD1 F13A1 TNFRSF11A FCGR3B UBA52 NTRK1 ACTN4 ULBP1 TOX4 GUSB FGF7 IL1RN FKBP4 ADAM12 GM2A ADCY9

Column: mmc1.xlsx-S5-Unnamed_8
Genes (27): REPS1 WIPF1 EZH2 GDE1 NEFL UQCRB ZCRB1 TAL1 PTGS1 SIGLEC14 DOCK9 SCG2 IL34 PDGFRL ATM USP9Y TIPIN EXOSC9 CASQ1 SIGLEC6 TPK1 DARS1 TFEC CAVIN2 CASP3 NCOA4 CD300E

Column: mmc1.xlsx-S5-Unnamed_9
Genes (25): CMKLR1 ARHGAP10 GZMM FCRL6 SIK1 LTK CCR5 HLA-DPB1 HLA-DPA1 FLT3LG ATP10D ACAP1 C3AR1 NFKBIA CD160 TRIB2 CD55 IFI16 APOL3 HLA-DMB CFLAR SETD7 DAPP1 LIME1 HAPLN3

Column: mmc1.xlsx-S5-Unnamed_10
Genes (16): ADGRE3 RRP12 DEPDC5 GPR65 ST3GAL6 NR4A3 FOSB P2RY14 DAPK2 IRAG2 IL5RA GIPR PKD2L2 GPR183 PDE6C DACH1

Column: mmc1.xlsx-S5-Unnamed_11
Genes (30): FADD KRT80 CCL13 RPS7 AQP9 MINPP1 KLRF1 IL10RB C1orf54 FABP1 RPS24 BTN3A2 LAMC1 CD209 RPS9 KLHL7 DBNL LGALS1 CD33 MPL CARD8 MAPK7 ACP5 CCL18 LCORL FABP5 MFAP3L CDK5 CD36 LMNB1

Column: mmc1.xlsx-S5-Unnamed_12
Genes (18): NIBAN3 FCRLA P2RY10 HDAC9 HLA-DQA1 NCF1 STAP1 CYBB FCRL3 RUBCN CD22 ZCCHC2 TAGAP HVCN1 FCRL5 FCRL1 TXNIP SP100

Column: mmc1.xlsx-S5-Unnamed_13
Genes (23): TACSTD2 C1orf162 ARL1 CLTB ALDH3A2 PLAU LILRA5 INPP5F AMT ALDH9A1 AHCYL1 SLC18A2 RAB38 ALOX15 ATIC ACADM ALDH1A2 CAPZA1 RRAGD RDX ATP5F1A CSF3R AMPD2

Column: mmc1.xlsx-S5-Unnamed_14
Genes (33): CCL26 HRH1 FZD2 CCL1 CRYBB1 FES CCL23 CNR2 RNASE2 MS4A2 WNT5B HNMT FRAT2 CNR1 CD4 FRMD4A CD300LB GPR27 FPR2 CCL14 C5AR2 GASK1B VNN1 FPR1 HK3 EIF4A1 BASP1 AIF1 IGSF6 NME8 SLC15A3 EIF1 NPL

Column: mmc1.xlsx-S5-Unnamed_15
Genes (17): CPM ITGA9 SIGLEC8 PILRA CTSG CPA3 SLC6A4 S100A4 EGR3 RNASE3 CMA1 FTL ADAMTS3 HSPA6 PTGS2 FCN1 ARHGAP15

Column: mmc1.xlsx-S5-Unnamed_16
Genes (20): IL18BP S100A8 CXCR4 PARVG IL4R FERMT3 PSAP CD14 CCR2 S100A9 GPSM3 FCGR2A ITGAM CD86 PTGER2 FCGR2B FCGR3A PTGES2 CD2 ITGAL

Column: mmc1.xlsx-S5-Unnamed_17
Genes (14): CLCN5 AICDA FCER1A CCNA2 SOX5 MYC SORL1 STAT5A ENPP1 FCRL4 TLR9 STAT5B RUNX2 CDKN3

Column: mmc1.xlsx-S5-Unnamed_18
Genes (20): PQBP1 TEX264 TMBIM6 ASGR1 CFL1 UPK3A DAZAP2 ACTG1 CD1D MBP ATP6V1B2 IKZF1 PNPLA6 HIVEP2 MMP15 ANXA5 ASGR2 CFP MARCKSL1 CTBS

Column: mmc1.xlsx-S5-Unnamed_19
Genes (33): F11R AKT3 IGFBP5 FSTL1 CYTH1 FGF18 CYRIA CRTAM GBP3 BST2 LST1 FN1 KANK2 CDH2 GLS2 FZR1 ERBB3 GRB2 CTSZ FUT5 AXL CSF2RA DLL4 FCGR1A CXCL1 DPYD FASLG FUCA1 DAXX CDC5L LDB3 BCL2 DGKH

Column: mmc1.xlsx-S5-Unnamed_20
Genes (44): THBD KLRC1 CD109 KIR2DS4 TREM2 KIR3DL1 VCAM1 SLC7A7 KLRG1 MICB ISM2 NCR1 CRTC2 FUT4 SDCBP TSLP PDPN HSPA4 ICAM2 BTN2A2 NFATC2IP FOSL1 CCDC88A ITIH2 HSPB6 IL32 CSF2 KIR2DL3 ADGRE1 CLEC1A LAMP2 UBASH3A CNPY3 KDM4C LILRB5 CREB1 CD101 KIR2DL1 CNPY4 KIRREL3 CRTC3 SPP1 YBX2 KIR3DL2

Column: mmc1.xlsx-S5-Unnamed_21
Genes (17): MAK FFAR2 MMP25 HAL CXCR2 TNFRSF10C CREB5 CASP5 CXCR1 CHST15 BTNL8 APOBEC3A MGAM S100A12 INKA2 CDA STEAP4

Column: mmc1.xlsx-S5-Unnamed_22
Genes (32): DAB2 RNF141 ITGA2B MSRB1 EMP3 KRT23 PDIA4 GPX1 SEC14L1 RALB HIGD1A IDH3A IL3RA MAGED1 IGF1 SIRPA SERTAD2 ABTB1 OGT PROK2 TMED2 DDX17 PHRF1 RETNLB ENG CBX6 FCAR KLHL21 CD300LF OFD1 GABARAP NUCB2

Column: mmc1.xlsx-S5-Unnamed_23
Genes (20): MNDA PRSS23 LRRC42 ITGA4 MRC1 PLEK ST8SIA4 LRP1 CLEC5A FOXP3 CD72 MARCO PTGIR CCL3L1 STAB1 MMP12 LIPA PELO MS4A6A L1CAM

Column: mmc1.xlsx-S5-Unnamed_24
Genes (36): SIGLEC9 IVNS1ABP CD200 TYRO3 PDCD1 CD83 BCL6 CLEC10A MC5R CTSS B3GAT1 NRP1 FGF2 CLIC3 PDCD6 NCR2 SYNM CHST12 LRRC32 LGMN SIGLEC7 NCAM1 CD84 PRDX1 CDK5R1 CLEC4A ADA2 RAE1 RAET1E DPP4 KIR2DL2 GPR18 MICA PDCD1LG2 CEBPA CSF1R

Column: mmc1.xlsx-S5-Unnamed_25
Genes (76): FCGR2C CD6 GREM2 GFPT2 GPR25 CD96 COL4A4 MMD CD70 ENC1 ZEB2 MDH1 HUNK F12 CALD1 DLEU7 SIT1 LTC4S CFHR3 METRNL COL23A1 FBXO30 CD151 SLC35B3 HTR2B TNFRSF1A EMP1 DUSP14 COL5A3 FURIN IRF1 CD68 CD48 STAC AHCYL2 BST1 SELE RCSD1 HSD11B1 TRAF1 TLR8 RYR1 CD59 SAV1 CD7 THUMPD2 P2RX5 CD47 ALCAM TBX21 DOC2B CD52 RETREG1 DAB1 CLEC7A SIGLEC10 ADAM8 B3GALNT1 ICAM3 RGS16 MAN1B1 ITGB4 SELP BBS12 SKAP1 MOCOS HAVCR1 IL12A IGF2 GATM GAB3 TIGIT CHRM3 SH3KBP1 TRAF3IP2 CD53

Column: mmc1.xlsx-S5-Unnamed_26
Genes (27): DRC2 ADAMTS12 IL17F CA2 CEACAM3 LONRF3 IL17A ABCA1 ABCB1 CAMTA1 C2CD4B IL17RC SH2D6 CD40 IL23A ANK1 TNIP2 IL17RE IL17RA IL17C IFT80 ILDR1 C2CD4A ANKRD22 B3GALT2 PTGDR2 CCR9

Column: mmc1.xlsx-S5-Unnamed_27
Genes (29): CENPF TMPRSS3 DHFR PDE4B PLA2G4A RAB27B EVI5 CDC25C DLC1 RNF125 CDC7 CSRP2 DUSP6 IL26 BIRC5 OSBPL1A DNAJC12 NRP2 GNAI1 HELLS CXCR6 RBMS3 GATA3 ASB2 LAMP3 DAPK1 LAIR2 GSTA4 PHLDA1
